Paper: PMC7577990
Gene lists read by software from the paper's tables and supplementary files (Rummagene). Names were converted to human gene symbols, whatever the organism studied; row order is not kept.

Column: 41467_2020_19142_MOESM3_ESM.xlsx-Figure_2A_2C-Figure_2C_log2_Fold_change_values
Genes (29): NDC80, CENPX, PPP2R1A, CENPU, RAD21, BIRC5, SMC3, SMC1A, CENPF, CENPC, AURKB, CDCA8, CENPP, INCENP, KIF18B, MIS18A, PPP2R5A, RCC2, CENPK, SGO2, CCNB1, PPP2R2A, STAG1, KIF15, KIF22, RACGAP1, KIF20A, KIF2C, MIS18BP1

Column: 41467_2020_19142_MOESM3_ESM.xlsx-Figure_3A_3B-Figure_3A_Z-score_values
Genes (16): MTOR, PAK1, RIPK1, IKBKG, NFKB1, AKT1S1, NKRF, DEPTOR, MAPK14, MAPKAPK2, PIK3C3, PAK2, TRAF2, MAP2K1, MAP2K4, MAPK13

Column: 41467_2020_19142_MOESM3_ESM.xlsx-Figure_3A_3B-Figure_3B_Z-score_values
Genes (20): SMARCC2, KMT2A, KDM4B, SMARCB1, KAT6A, SMARCA5, SMARCC1, EZH2, SMARCE1, KAT5, SMARCD2, KAT7, EPC2, SETD1A, KMT2D, DNMT1, ASXL2, SUZ12, HDAC2, KDM2A

Column: 41467_2020_19142_MOESM3_ESM.xlsx-Figure_S7-Figure_S7_protein_abundance
Genes (8): CALR, PDIA3, UGGT1, BCAP31, TAP2, ERAP1, TAP1, TAPBP
